Source: Rummagene, which extracts columns of genes from supplementary tables. Genes are given as human symbols even where the study used another organism, and not in the table's order.

Genes (6): ATP5PF, F2, F3, F5, F7, F8
Column: JFDS-90-0.nxml-TABLE_1-Unnamed_0

Paper: PMC12371859
